Paper: PMC12288968
Gene lists read by software from the paper's tables and supplementary files (Rummagene). Names were converted to human gene symbols, whatever the organism studied; row order is not kept.

Column: jciinsight-10-190924-s080.pdf-1-Unnamed_1
Genes (9): PGAM1 MUC1 PFKP ENO1 PGK1 ALDOA PKM G6PD LDHA

Column: jciinsight-10-190924-s082.xlsx-Figure_1C-Fig_1C
Genes (17): NEUROD1 INSM1 PEG10 NOTCH2 ASCL1 BMI1 NCAM1 CD44 PROM1 MUC1 MYC NOTCH1 KLF4 POU3F2 SOX2 MYCN SYP

Column: jciinsight-10-190924-s082.xlsx-Figure_2E-Fig_2E
Genes (12): LDHB PFKFB2 PKM G6PD PGK1 PGAM1 HK2 SLC2A1 ENO1 LDHA ALDOA PFKP

Column: jciinsight-10-190924-s082.xlsx-Figure_2G-Fig_2G; jciinsight-10-190924-s082.xlsx-Fig_S2D-Fig_S2D
Genes (12): G6PD ALDOA PFKP HK2 PGAM1 LDHA MUC1 ENO1 LDHB PKM SLC2A1 PGK1

Column: jciinsight-10-190924-s082.xlsx-Figure_3B-Fig_3B
Genes (22): SYP SOX2 NEUROD1 ASCL1 SLC2A1 HK2 PEG10 PKM ENO1 CD44 BMI1 LDHB LDHA MYCN POU3F2 MUC1 PGAM1 ALDOA PGK1 G6PD NOTCH2 MYC

Column: jciinsight-10-190924-s082.xlsx-Figure_S4C-Unnamed_0
Genes (11): PFKP ENO1 MUC1 PGK1 SLC2A1 ALDOA PKM LDHA G6PD PGAM1 LDHB
